Source: Rummagene, which extracts columns of genes from supplementary tables. Genes are given as human symbols even where the study used another organism, and not in the table's order.

Genes (10): CDK1, LPL, HSP90AB1, BGLAP, CDK4, CCND1, CDK2, RGS4, RGS2, ALPL
Column: 40659_2017_Article_148.nxml--Unnamed_0
Caption: For all cell pelleting, cells were detached with 0.05% Trypsin–EDTA, washed twice with **1**  Primer sequences and associated PCR conditionsHSP90-betaRGS2RGS4PPARγCEBPαLPLRunx2OCALPLCDK1CDK2CDK4CCND1Runx2/p57

Paper: PMC5742872
